Paper: PMC2688022
Gene lists read by software from the paper's tables and supplementary files (Rummagene). Names were converted to human gene symbols, whatever the organism studied; row order is not kept.

Column: 109_2009_467_MOESM2_ESM.xls-SuppTable2_112xCorrelationSurvi-Gene
Caption: (XLS 27 kb)
Genes (111): ABCG2 ABTB2 ADAM19 AGGF1 ANKRD40 ANPEP AR ARL1 ARL6IP4 ARMC9 ASCL3 ASIC4 ASNS ATN1 AVEN AXL B4GALNT1 BACH2 BAX BIN1 BIRC5 BTG2 C12orf43 C1QB CASP10 CCL16 CCN4 CDC14A CDK20 CHRDL1 CHRNA4 CLDN16 CNIH4 CNKSR1 CNPY3 COMP CORO2B COX7C CPNE1 CRISPLD2 CTSL CYLC1 CYP2E1 DAAM2 DDN DDX50 DDX6 DECR2 DEDD DIP2A DLK1 DTX4 EEF1G EFHD2 FGL1 GPR75 GTPBP2 HOXC4 HSPA14 IVL KCNQ4 KLF2 MADCAM1 MOB3B MRPL16 MRPS11 MS4A1 MS4A12 MS4A6A NELFA NF1 NIP7 NLK NOLC1 NOS1 NT5E PAPSS2 PCNT PECR PEX13 PGCKA1 PGM1 PHB2 PLA2G2E PODNL1 REEP2 RIOX2 RLIG1 RPS27L SCHIP1 SCN10A SCUBE2 SH2B1 SLC24A1 SLC25A10 SLC39A7 SMARCD3 SPC25 SUPT4H1 TACC3 TFG THBD TMBIM1 TPPP TXNIP UBE2E3 URI1 WIPF1 ZNF230 ZSCAN32 ZSWIM8

Column: 109_2009_Article_467.nxml--Gene
Caption: We fitted Cox regression models for genes of the WIPF**1**  Summary of WIPF1 correlation and survival/relapse association for 38 core genes of the WIPF1 module and WIPF1 itselfp ValueAronow dataAGGF1AVENAXLBIN1C12orf29C12orf43C1QBCCL16CHRDL1CYLC1DDX50DECR2DEDDDTX4EFHD2GTPBP2HSPA14IPWMADCAM1MINAMOBKL2BMRPL16MS4A12NF1NIP7NLKNT5EPGM1PLA2G2ESCUBE2SH2B1SLC24A1SLC39A7SPBC25THBDTXNIPUBE2E3ZNF230WIPF1
Genes (38): AGGF1 AVEN AXL BIN1 C12orf43 C1QB CCL16 CHRDL1 CYLC1 DDX50 DECR2 DEDD DTX4 EFHD2 GTPBP2 HSPA14 MADCAM1 MOB3B MRPL16 MS4A12 NF1 NIP7 NLK NT5E PGM1 PLA2G2E RIOX2 RLIG1 SCUBE2 SH2B1 SLC24A1 SLC39A7 SPC25 THBD TXNIP UBE2E3 WIPF1 ZNF230
